Paper: PMC8078281
Gene lists read by software from the paper's tables and supplementary files (Rummagene). Names were converted to human gene symbols, whatever the organism studied; row order is not kept.

Column: hs9-5-e564-s001.docx-0-Protein
Genes (109): IGF1R HEXIM1 CLEC6A CXCL5 IL17C DPP10 CTSV RIGI CPE CKAP4 GPC1 FURIN DNER ARTN CCL28 ICOSLG CD70 CXCL10 CLEC4A ERBB3 HSD11B1 FXYD5 GPNMB DCBLD2 EPHA2 CCL23 CLEC4D FGFBP1 ESM1 FADD CD5 CDSN CA9 CD48 CD207 CD28 GDNF ABL1 CLEC4C BIRC2 FGF2 CD40 FASLG CDKN1A DAPP1 CCL25 CLEC4G CEACAM1 ERBB2 FGF19 ANXA1 CCL4 DFFA IFNLR1 CD160 CLEC7A CCL19 CCN1 CCL20 CXCL13 CRNN CSF1 EGLN1 CD27 CXCL6 DGKZ CX3CL1 EIF4G1 CXCL1 S100A12 AREG ERBB4 CD83 ADA CDCP1 CD6 ICA1 FCRL6 CEACAM5 CCL3 GZMH AXIN1 CD244 CXCL12 CD8A GALNT3 CXADR EIF5A FAM3B EGF HCLS1 CNTNAP2 GLB1 CST5 EDAR BACH1 DLL1 HNMT KLK11 ARNT DCTN1 CXCL11 BTN3A2 CCL11 FCRLB GZMB FCRL3 HGF CXCL9

Column: hs9-5-e564-s001.docx-0-Gene
Genes (133): CNTNAP2 HGF LGALS1 EPHA2 FASLG CD8A GZMH IL17C CCL11 CKAP4 CXCL9 FGF19 IL2RB CST5 CLEC4G CCL20 CLEC4C DFFA HSD11B1 FGF21 S100A12 CASP8 IL10RA FGF5 CXCL11 IL17A FAM3B CXCL17 IGF1R FCRLB CXCL5 CXCL10 IL20RA BTN3A2 CD70 CDCP1 AREG GLB1 EGLN1 CXCL12 HNMT CD6 CCN1 CDKN1A CX3CL1 IFNGR1 FGF2 CCL23 ICA1 DNER IFNG CXADR CD28 CCL19 FXYD5 CCL28 ICOSLG IL15RA DCBLD2 ADAMTS15 BACH1 CXCL6 CSF1 FOLR1 DPP10 CLEC4A FADD AXIN1 IL1A CD40 CCL3 IL10RB CD160 DLL1 CD244 FCRL6 CD207 CDSN FURIN NGF ARNT CLEC6A KLK11 GPNMB CLEC7A CD83 RIGI CXCL13 EGF ADA CA9 ABL1 ESM1 GDNF ARTN GZMB CPE KLK8 CTSV FCRL3 FGF23 GALNT3 CEACAM5 DCTN1 CCL25 IL12B KLK14 BIRC2 IFNLR1 FLT3LG CCL4 HCLS1 CRNN CLEC4D DAPP1 EIF4G1 HEXIM1 GPC1 ADAM8 DGKZ CD27 EIF5A FGFBP1 FOLR3 ERBB3 CEACAM1 CD48 ERBB2 CD5 CXCL1 ANXA1 ERBB4 EDAR

Column: hs9-5-e564-s001.docx-0-Protein_1
Genes (112): TRIM21 VEGFA LIF TREM1 TNFRSF9 ITM2A KLRD1 IL10 FLT4 ZBTB16 TNFRSF4 STAMBP CCL8 NRTN IL7 PRDX5 TRAF2 IRAK1 TNFSF13 LY9 LILRB4 IL18 LYN STC1 CCL13 TNF SIT1 LY75 JUN SPRY2 NF2 TGFBR2 PIK3AP1 S100A4 MIA IL4 PODXL RSPO3 SCAMP3 XPNPEP2 LYPD3 IRF9 KPNA1 SLAMF1 PTH1R TNFRSF19 TANK CCL2 ITGAV SH2B3 SIRT2 TNFRSF11B VIM IL6 WFDC2 TNFSF12 TNFSF10 MASP1 PRKCQ PRDX3 SEZ6L MSLN TXLNA TSLP PPP1R9B KRT19 CCL7 KLK13 NTF4 MMP10 LIFR ITGB5 TCL1A PADI2 TNFRSF6B ITGA6 IL5 IL13 ITGB6 IRAK4 NECTIN4 SDC1 PSIP1 LAG3 S100A11 TNFSF14 SRPK2 ITGA11 MGMT TRIM5 SULT1A1 SPARC KITLG PLXNA4 TNFSF11 PRDX1 NFATC3 LAMP3 CD274 OSM MILR1 SH2D1A TPSAB1 IL2 TFPI2 WIF1 NCR1 TLR3 NTF3 PPY RET LTA

Column: hs9-5-e564-s001.docx-0-Gene_1
Genes (131): IL5 CXCL8 TNFSF11 IL6 TREM1 MGMT MSLN METAP2 SIT1 KITLG PRKCQ TLR3 TNFRSF19 TANK ITGA6 TNFSF12 MIA KDR PRDX5 CCN4 SH2D1A TRIM5 STC1 NF2 LILRB4 XPNPEP2 SH2B3 IRF9 NRTN SDC1 IL33 CCL7 NTF4 STAMBP SPARC LAMP3 CCL8 IL12RB1 SULT1A1 FLT4 TNFRSF11B KRT19 TCL1A LY9 MASP1 MMP10 TNFSF10 S100A11 PADI2 TFPI2 ZBTB16 TRAF2 TNFSF13 SPRY2 CCL13 TNFRSF6B PLAU SCAMP3 PPY IL18R1 SMAD5 TNF PLXNA4 TRIM21 CD274 TNFSF14 LTA LYPD3 PPP1R9B IL18 IL13 PSIP1 PRDX1 KPNA1 LYN SEZ6L LIFR PODXL TPSAB1 MILR1 JUN LY75 IL24 EIF4EBP1 PRDX3 IL22RA1 S100A4 PTH1R PIK3AP1 ITGAV SLAMF1 RSPO3 NECTIN4 LAG3 MUC16 ITGB6 IRAK4 SRPK2 KLRD1 ITGB5 NCR1 OSM MDK IL20 VEGFA WFDC2 IL2 TNFRSF9 RET TGFB1 VIM LIF NTF3 MMP1 IRAK1 TGFBR2 TNFRSF4 TGFA TSLP WIF1 NT5E TXLNA KLK13 ITM2A IL10 ITGA11 NFATC3 SIRT2 CCL2 IL7 IL4

Column: hs9-5-e564-s001.docx-1-Specificity
Genes (5): CD19 NCAM1 CD4 PTPRC CD8A

Column: hs9-5-e564-s001.docx-2-Specificity
Genes (14): CCR6 NCAM1 CD19 CD5 CTLA4 ROR1 IL7R CD8A CCR7 CD4 CD69 CXCR3 CD274 CCR4

Column: hs9-5-e564-s001.docx-3-Specificity
Genes (10): PTPRC CD27 CD5 CD19 NCAM1 CD8A CD38 CD14 CD4 CD24

Column: hs9-5-e564-s001.docx-4-Specificity
Genes (6): PTPRC CD19 CD14 SECISBP2L NCAM1 IL3RA

Column: hs9-5-e564-s001.docx-5-Protein
Genes (73): ICOSLG WIF1 CD83 TNFSF13 JUN SRPK2 CCL2 EDAR LYPD3 MILR1 TFPI2 LY9 FASLG TNFRSF9 TXLNA ICA1 CSF1 PIK3AP1 HCLS1 LAG3 CKAP4 KLK13 CLEC4C TPSAB1 TNFRSF4 ERBB2 CCL4 TNFRSF6B CD27 MGMT CD28 CD48 CCL3 DFFA DNER MICA SEZ6L IL10 CD6 CD70 ITM2A CXCL11 LILRB4 CST5 SLAMF1 EGF CXCL10 CX3CL1 PLXNA4 FGF2 CXCL13 SIT1 LY75 CD5 SCAMP3 FCRL3 GALNT3 AREG CXCL9 LYN PODXL TNFRSF11B CEACAM1 MASP1 EPHA2 EGLN1 RSPO3 TNF DLL1 TANK FCRLB CXCL12 CCL19

Column: hs9-5-e564-s001.docx-5-Gene
Genes (87): JUN TNFRSF11B CSF1 IL15RA CD27 KLK13 TGFA TNFRSF6B CST5 IFNLR1 ITM2A AREG TFPI2 DFFA FCRLB CXCL10 CXCL9 TNFRSF9 SEZ6L TNF EDAR IL22RA1 CCL4 CXCL12 IL2RB IL10 CD5 EPHA2 LYN WIF1 LYPD3 TPSAB1 IL12B CD83 CCL3 SIT1 LY9 MICB GALNT3 MASP1 CD28 MUC16 LAG3 CD6 TXLNA FASLG CD70 SCAMP3 FCRL3 RSPO3 ADAM8 SLAMF1 CXCL13 IL10RB FGF2 DNER IFNGR1 CXCL11 IL10RA CLEC4C SRPK2 CX3CL1 CEACAM1 ICA1 IL12RB1 TNFRSF4 LTA PLXNA4 MGMT CCL2 PIK3AP1 CCL19 DLL1 MICA CD48 CKAP4 ERBB2 ICOSLG TANK EGLN1 EGF HCLS1 LILRB4 TNFSF13 LY75 PODXL MILR1

Column: hs9-5-e564-s001.docx-6-Gene
Genes (8): CXCL12 KITLG S100A12 AREG WIF1 TNFSF13 EGF PLXNA4

Column: hs9-5-e564-s001.docx-7-Protein
Genes (43): LILRB4 CCL8 GLB1 SCAMP3 IL6 PODXL CDCP1 CXCL10 IL10 GPC1 TNFSF13 ESM1 TCL1A CCL20 CD27 CCL2 CXCL9 LAG3 PPY CD274 CCL19 CLEC7A IFNG IL17A CD40 PSIP1 WFDC2 CLEC4C TNFSF10 CTSV TNFRSF6B IL5 TFPI2 CD6 NCR1 CD244 BTN3A2 RIGI MSLN CXCL8 MMP10 CCL3 CCL7

Column: hs9-5-e564-s001.docx-7-Gene
Genes (53): CCL20 CLEC4C CXCL9 CCL2 PODXL CCL7 MSLN BTN3A2 NCR1 CD40 ADAM8 CCL8 CLEC7A GPC1 KDR MDK GLB1 IL17A TCL1A LILRB4 TNFSF10 TNFRSF6B CTSV IL5 IL10 IFNG PPY LAG3 CD244 TFPI2 TNFSF13 ESM1 WFDC2 EIF4EBP1 CD27 MMP10 CASP8 CD274 CCL3 CD6 FGF21 CDCP1 MMP1 NT5E IL18R1 CXCL10 PSIP1 SCAMP3 CXCL8 RIGI IL6 CCL19 IL15RA
